Source: Rummagene, which extracts columns of genes from supplementary tables. Genes are given as human symbols even where the study used another organism, and not in the table's order.

Genes (27): KRT1, KRT10, KRT14, KRT15, KRT16, KRT17, KRT18, KRT19, KRT20, KRT23, KRT24, KRT25, KRT26, KRT27, KRT3, KRT31, KRT32, KRT34, KRT36, KRT37, KRT38, KRT39, KRT4, KRT40, KRT5, KRT7, KRT9
Column: DataSheet_1.xls-Sheet1-Unnamed_2
Caption: SW, and SR samples, as shown in the Venn diagram ( Figure 2A ; **Supplement 1**)  Click here for additional data file

Paper: PMC10544937
